Source: Rummagene, which extracts columns of genes from supplementary tables. Genes are given as human symbols even where the study used another organism, and not in the table's order.

Genes (8): C2 C3 LIPC MICA NOTCH4 PLCG2 PPARA RAD51B
Column: i1552-5783-60-12-4041.nxml--Gene
Caption: present for most of the statistical driver genes and contain binding sites for TFs (**Table 3**)  Sequence Motifs With TF Binding Sites Near Statistical Driver GenesG[CG][TG]TG[AT]ACC[CAT][AG]G[GT][AG]GG[CT][GT][GT][AT][GA] [CG]TT[GC]C[AT]G[TA]GAGCC[GT]AGA[TA]C[GA][CG][GT][CT] C[AT][CG]KLF12THA11ZN563IRF2NFIAZN449ELF2ZBTB6RARG[CT][TA]G[GT]C[TC]AA[CA][AG][CT][AG][GC][TA][GC]AAACCC[CA] [GC][TA][CA][TA]C[TC]A[CT][TC][AC]AA[AG]ATA[CT][AT][AG] [AC]AAA[AT]TA[GT][TCG]SOX5AIRECEBPE[GA][CG]CTG[CT][AT][GA][TA]CC[CA]AGCT[AGC][CT][TA][CGA][GT] [GT][GT][AT][GC]G[CTC][TG][GA]AG[GT]CAG[GA][AT]G[AC][AC] [TGC]MAFFHTF4MAFKFOXA2TFE2BACH2[GA]C[CT]T[CT][GC][GA]CC[TC]CCCAAA[GC][TC]GCTGGGAT[TC] AC[AG]GGCGT[GC]A[GA]CCZN322ZNF41CRXZIC3NKX21GLI3[GCA][AC][CT]AG[AT]G[CA][TGA]A[AG][AT][CA]T[CA][CG][GA]T[CG] [TG][CA]A[AG]AAA[ATG][AG]AAA[AT][CA][AC]A[AC]A[AC][AT][AT]AZSC31PKNX1PBX3TYY1NR2C1VDRCREB1RFX2ATF1

Genes (24): AIRE ATF1 BACH2 CEBPE CREB1 CRX ELF2 FOXA2 GLI3 IRF2 KLF12 MAFF MAFK NFIA NR2C1 PBX3 RARG RFX2 SOX5 TCF12 VDR ZBTB6 ZIC3 ZNF41
Column: i1552-5783-60-12-4041.nxml--Motif_Consensus_Sequence

Paper: PMC6779289
